Gene lists read by software from the paper's tables and supplementary files (Rummagene). Names were converted to human gene symbols, whatever the organism studied; row order is not kept.

Genes (129): ADGRG1, ADGRG5, ADRB2, ANLN, ARHGEF28, ASCL2, ATP8B4, B3GAT1, B4GALT2, BEND4, BFSP1, C1orf21, CARMIL3, CCL4, CCL4L2, CD160, CD8A, CD8B, CDCA2, CDCA7, CDKN2A, CEP55, CERCAM, CKAP2L, CLEC4E, CLIC3, CMKLR1, COLGALT2, CX3CR1, CXCL8, CYRIA, DAPK1, DSP, DTL, ELOVL6, EOMES, ETV7, FASLG, FBLN2, FCGR2B, FCGR3A, FCRL6, FGFBP2, FGR, FREM2, G0S2, GLB1L2, GNLY, GOLIM4, GPR153, GZMB, GZMH, H3C2, HLA-DQA2, HMGA2, IFI27, IFIT3, IFNG, ITGB8, JCHAIN, KCNK5, KDM5D, KIF19, KIR3DL2, KLRC3, KLRC4, KLRD1, KLRK1, LAG3, LGR6, LILRB1, MKI67, MLC1, MSC, MYO3B, NKG7, NMUR1, NUAK1, OASL, ONECUT2, OSBPL5, PCLAF, PDGFD, PDGFRB, PDLIM1, PHACTR1, PHOSPHO1, PIF1, PIK3R3, PLCG2, PLEK, PLOD1, PRF1, PRR5L, PRSS23, PTGDR, PTGS2, RASGEF1A, RASSF4, RGS9, RRM2, SCD5, SEMA7A, SH2D1B, SLAMF7, SLAMF8, SLC1A7, SLC25A29, SLCO4C1, SMIM43, SPON2, STK33, STYK1, TARP, TBX21, TICRR, TMEM63C, TNFRSF9, TOGARAM2, TPX2, TSHZ3, TTC38, VCAM1, XCL1, XCL2, XPNPEP2, ZEB2, ZNF462, ZNF683
Column: mmc1.xlsx-Supplementary_Table_1_up-Supplementary_Table_1_Transcripts_that_Significantly_Increase_with_Cancer_Therapy
Caption: transcripts that significantly increased in expression, and 47 transcripts that significantly decreased in expression (**Supp. Tables 1**)  Supplementary Table 1Coding transcripts with increased expression post-cancer therapy. All transcripts are significantly changed (adjusted p-value < 0.05) > 1.9-fold.Supplementary Table 2 Coding transcripts with decreased expression post-cancer therapy. All transcripts are significantly changed (adjusted p-value < 0.05) > 1.9-fold

Genes (26): ACVR1C, ADTRP, AK5, AKR1E2, BEX3, C14orf132, CCR7, DSC1, EDAR, GNG7, GSTM3, HOOK1, IGF1R, KBTBD11, LRP6, MMP28, PFN2, PLAG1, PLCL1, PTK2, RBM11, SCML1, SLC16A10, STAP1, TCEA3, WWC2
Column: mmc1.xlsx-Supplementary_Table_2_down-Supplementary_Table_2_Transcripts_that_Significantly_Decrease_with_Cancer_Therapy

Paper: PMC5049997
